Paper: PMC4493709
Gene lists read by software from the paper's tables and supplementary files (Rummagene). Names were converted to human gene symbols, whatever the organism studied; row order is not kept.

Column: srep11953.pdf-1-Gene
Genes (12): CD1D CST6 CYP1A1 ESRRB GGA1 HK2 ITGA5 MYH6 NTN1 PON3 PPARGC1A SYNJ2

Column: srep11953.pdf-4-Gene_Name; srep11953.pdf-4-Gene_Ensembl_id
Genes (5): ATP6V0D2 ITGA5 PIK3R1 PPARGC1A PRKAG2
